Paper: PMC4753645
Source: Rummagene, which extracts columns of genes from supplementary tables. Genes are given as human symbols even where the study used another organism, and not in the table's order.

Column: 40462_2016_Article_69.nxml--Gene_name
Caption: ion transport” were directly involved in the formation and function of calcium channels (Table **3**)  Expression differences of genes included in the ontology term referred to as “calcium ion transport”ATP2B2ATP2B1TRPM7SCN3ACACNA1BITPR1PPP3CACACNG2GRIN1ATP2C1CACNG3TRPC5ANXA6
Genes (13): ANXA6 ATP2B1 ATP2B2 ATP2C1 CACNA1B CACNG2 CACNG3 GRIN1 ITPR1 PPP3CA SCN3A TRPC5 TRPM7
